Gene lists read by software from the paper's tables and supplementary files (Rummagene). Names were converted to human gene symbols, whatever the organism studied; row order is not kept.

Genes (710): ABCA1, ABCB6, ABCC3, ABHD11, ABHD14A-ACY1, ABHD14B, ABHD4, ACBD5, ACO1, ACO2, ACOT1, ACOT2, ACSM5, ACTL10, ACTR1B, ACYP1, ADAMTS14, ADAMTS6, ADAMTSL2, ADGRG1, ADGRL1, ADRA2A, AFAP1, AGAP9, AGPAT4, AHDC1, AIMP2, AIRE, AKAP8L, AKR1B10, AKTIP, ALDH1A1, ALDH3B1, ALOX5AP, ALPL, AMACR, AMDHD2, AMZ1, ANKRD10, ANKRD2, ANKRD9, ANO8, AP5M1, APCDD1, APOL2, AQP3, ARHGEF7, ARL3, ARPP21, ARRDC4, ASB2, ASF1A, ASF1B, ASPRV1, ASS1, ATAD1, ATG10, ATG16L2, ATP1B1, ATP5MC1, ATP5MC3, ATP5MF-PTCD1, ATP6V1F, ATP8A1, AXL, B3GAT3, BACE2, BAIAP2, BAK1, BBS1, BBS5, BBS7, BCAM, BDH1, BDH2, BHLHE40, BICD2, BLM, BLVRB, BMP8A, BMP8B, BOD1, BPGM, BTBD19, C15orf61, C17orf58, C1orf21, C2CD2, C2CD2L, C2orf81, C3orf18, CA3, CACNA1S, CACNG1, CALM1, CAPN3, CARNMT1, CARNS1, CASP9, CASQ1, CASS4, CAV1, CAVIN2, CCDC141, CCDC142, CCDC24, CCDC3, CCDC8, CCDC85B, CCL2, CCN1, CCNB2, CCND1, CCND2, CCP110, CD200, CD24, CD44, CD55, CDC14B, CDC20, CDC6, CDCA7, CDIP1, CDT1, CEACAM19, CENPM, CEP104, CEP170B, CFAP68, CFB, CFHR1, CHAF1A, CHCHD3, CHCHD4, CHI3L1, CHKB, CHN2, CHST2, CIAO2A, CIC, CISD1, CKB, CLCN5, CLDN23, CLN3, CLTCL1, CLUH, CLYBL, CMKLR1, CMYA5, COA5, COL14A1, COL24A1, COMTD1, COQ10A, COQ3, COQ9, COX5A, COX6A2, CS, CSF1, CSPG4, CSRP2, CTDSPL, CTSH, CTSL, CYC1, CYCS, DAG1, DAPK2, DBP, DCLK2, DCLRE1B, DCUN1D3, DDIT4L, DENND1B, DEPTOR, DGKD, DHCR24, DIAPH1, DIO2, DKK1, DLAT, DMAC2L, DNAL1, DORIP1, DPY19L4, DTL, DTWD2, DTX2, DUSP26, DUSP6, DYSF, E2F1, E2F2, E2F8, ECE1, EEF1AKMT1, EFHD1, EFNA5, EFNB2, EGLN3, EGR1, EHD4, ELMO1, EMC4, EN2, ENDOD1, ENOX1, ESRRA, ESYT1, ETFB, EXO1, FABP3, FAM117B, FAM124A, FAM219B, FAM222A, FAM43A, FAM9B, FANCA, FANCG, FASTKD1, FBLIM1, FBXO40, FDXACB1, FGFR4, FILIP1, FLNB, FN3K, FOXK2, FOXL1, FOXO6, FSBP, FTSJ1, FUCA1, FZD5, GAB2, GADD45A, GADD45G, GALNT13, GALNT17, GASK1B, GDNF, GID4, GIN1, GINS1, GINS2, GM2A, GNAZ, GOLGA7B, GOLGA8N, GOT1, GPNMB, GPR153, GRK4, GSPT2, GSTK1, GSTM4, GULP1, H2AC18, H2AC6, H2AX, H2BC11, H2BC5, HABP4, HACD2, HACL2, HAS2, HDDC3, HEMK1, HERC3, HEYL, HIGD1A, HMBS, HMOX1, HOMER2, HOXA10, HOXC8, HRH1, HSPA1A, HSPA4L, HSPB1, HSPB7, ICMT, ID3, IFIT3, IGFBP3, IGFN1, IGSF1, IGSF22, IL11RA, INAFM2, IRAK1BP1, ISG20, ISYNA1, ITGA7, ITGA8, ITPKC, ITPR1, JAG2, JAM3, JMJD4, JMJD7, KCNA7, KCNG2, KCNK3, KCNS2, KCTD7, KHDC1, KIAA1217, KIF3A, KIF9, KIFC1, KLF5, KLHL15, KLHL29, KNOP1, KPRP, KRCC1, KRT31, LAMA5, LFNG, LGI4, LIF, LMNB1, LOC102724023, LOXL1, LPCAT3, LRIG3, LRP5, LRRC1, LRRC17, LRRC39, LTBP2, LY6E, MACROD1, MACROD2, MAFG, MALSU1, MAOA, MAP3K7CL, MAP3K8, MARCHF1, MARCHF4, MARCKS, MAST3, MCM10, MCM2, MCM5, MCM7, MCRIP2, MED9, MELK, MESP1, MEST, METRNL, METTL25B, MEX3D, MGLL, MIGA2, MIIP, MISP, MLIP, MPC1, MPHOSPH10, MPP1, MRM1, MROH1, MROH7, MRPL12, MRPL15, MRPL34, MRPL4, MRPS25, MRPS26, MSTN, MT2A, MTARC1, MTFP1, MTX2, MYF6, MYLIP, MYLK, MYLK2, MYOM2, MYOM3, MYOZ2, N4BP2L1, NABP1, NAPEPLD, NAV3, NCBP2AS2, NCOA1, NCOA4, NDRG2, NDUFA10, NDUFA5, NDUFA8, NDUFAF5, NDUFB1, NDUFB8, NDUFB9, NDUFS2, NECTIN1, NEIL1, NELFE, NEMP1, NEURL1B, NFKBIB, NGFR, NHSL2, NIPSNAP2, NMD3, NMNAT3, NNT, NRG1, NRIP3, NSUN6, NT5C, NT5E, NTN1, NUDT16, NUMBL, NUP42, OGA, OMG, OSBPL1A, OTUD1, OXTR, P2RX5, PACSIN3, PAMR1, PAQR6, PBDC1, PBX4, PCDH19, PCDHB5, PCDHGA10, PCMTD2, PDE2A, PDHX, PDLIM1, PDLIM7, PDPN, PDSS1, PFKFB2, PFKM, PGAM2, PGGHG, PHF20, PHLDB1, PIK3CB, PIK3R3, PINX1, PKNOX2, PKP2, PLAUR, PLCB4, PLCD3, PLEKHA6, PLEKHG2, PLIN2, PLIN3, PLK2, PLXNA1, PLXNA3, PMP22, PNPLA2, POLI, POPDC1, PPM1H, PPP1R10, PRKAR2B, PRKD2, PRLR, PSMD11, PSME4, PSTK, PTGER4, PTGES, PTGES2, PTGR2, PTPRE, PTPRK, PTX3, PUM3, PUS10, PVR, PYROXD2, QTRT1, RAB15, RAB42, RACGAP1, RAD51, RAD54L, RALGAPA2, RARB, RASA4, RASD1, RBM12, RBM14-RBM4, RCAN2, RECQL4, RFWD3, RGMA, RGMB, RHOT2, RILP, RMI2, RMND5A, RNF227, RPL3L, RPP25L, RRAGD, RRAS2, RRM2, RTL5, SAMM50, SAT2, SBK2, SCAI, SCFD1, SCN1B, SCN3B, SCNN1D, SCRN2, SCT, SDC4, SDHD, SDK2, SEC14L1, SEC14L2, SEC23B, SEC31B, SELENOP, SERPINE1, SETD1A, SFXN4, SH2B2, SH3BGR, SH3BGRL3, SH3D19, SHROOM2, SINHCAF, SIPA1L1, SIRAL2, SIRPA, SIRT6, SIX2, SKP2, SLC1A3, SLC20A1, SLC22A15, SLC22A3, SLC25A11, SLC25A12, SLC25A4, SLC25A5, SLC25A6, SLC27A1, SLC27A3, SLC27A6, SLC29A2, SLC2A4, SLC30A4, SLC38A1, SLC39A14, SLC39A4, SLC43A2, SLC4A4, SLC67A1, SLC6A13, SLC6A17, SLC8A1, SLC8B1, SLX9, SMIM12, SMIM26, SMIM5, SMIM8, SMOX, SMYD5, SNN, SPC24, SPEF2, SPESP1, SPHK2, SPRYD7, SQLE, SSX2IP, STC2, STIM2, STIMATE-MUSTN1, STX18, STYK1, SUN2, SVIL, SYNGR1, SYT7, TACO1, TADA2B, TBC1D8, TBL1XR1, TBX1, TCAP, TCEAL1, TCEAL4, TCF19, TCF3, TCHP, TCIM, TDRD3, TFCP2L1, TGFBR2, THAP5, THAP8, THSD4, TIAM1, TIMCC, TIMM8A, TIMP3, TJP2, TK1, TLE1, TLE3, TMED4, TMEM129, TMEM186, TMEM201, TMEM223, TMEM256, TMEM267, TMEM86A, TMEM8B, TMT1B, TNC, TNFRSF6B, TNIP1, TNXB, TOP1, TP53INP2, TRAF2, TREX1, TRIM52, TRIM62, TRIM69, TRIM8, TRPC1, TRPT1, TRPV1, TSPAN11, TSPAN12, TSPAN7, TSPAN9, TSPOAP1, TSPYL5, TTC14, TTC7B, TTLL4, TUB, TUBB2A, TUBB2B, TULP4, TWF1, TXLNB, TXN2, TYRO3, U2AF1L4, UAP1L1, UBL4A, UGCG, UHRF1, ULK1, UPF3A, UQCRC2, VCAM1, VMP1, VSTM4, WDR13, WDR76, WNT11, WNT5A, WNT5B, XRCC2, YPEL1, ZBED11, ZDHHC17, ZGRF1, ZHX2, ZIC4, ZNF30, ZNF320, ZNF341, ZNF391, ZNF404, ZNF41, ZNF433, ZNF503, ZNF598, ZNF630, ZNF710, ZNF711, ZNF780B, ZNF814, ZNF844, ZSCAN16, ZSCAN31, ZSWIM9
Column: FSB2-36-0-s002.xlsx-Sheet1-Supplementary_Table_6_DEGs_From_E_VS_E_-_Human_Primary_Myotubes_P_0_05
Caption: .05 to identify potential myokines that were upregulated by 24 h of E(+/−) (Table **S6**)  Table S6  Click here for additional data file

Paper: PMC8875325
